Paper: PMC13737508
Gene lists read by software from the paper's tables and supplementary files (Rummagene). Names were converted to human gene symbols, whatever the organism studied; row order is not kept.

Column: 12864_2026_13103_MOESM1_ESM.pdf-9-Gene
Genes (18): CARMIL3, OPTN, FGFRL1, CPLX1, HS3ST5, CDC20, DLK1, GKAP1, HOXC8, TEX9, DDX25, PGM2L1, CCDC160, ASF1B, ASB14, NEDD4, MSS51, TTLL7

Column: 12864_2026_13103_MOESM1_ESM.pdf-10-Gene
Genes (24): UBE2C, ID1, B3GNT7, KLHL14, CDCA3, MKRN2OS, CXCL14, NEUROD6, MAMSTR, CRABP1, TROAP, PTH1R, CD320, PLXNB3, GLRA3, GNB3, RAB34, ALDH18A1, SIPA1L3, MUC13, PIMREG, TBX6, PTTG1, TAFA5

Column: 12864_2026_13103_MOESM1_ESM.pdf-12-Gene
Genes (5): FBN3, CD3D, IGF2BP1, SIT1, CCN5
